Paper: PMC7400574
Gene lists read by software from the paper's tables and supplementary files (Rummagene). Names were converted to human gene symbols, whatever the organism studied; row order is not kept.

Column: 41598_2020_69495_MOESM2_ESM.docx-0-IMR-CMs
Caption: oxygen species (ROS)32, instrumental mediators of ischemia–reperfusion injury as in myocardial infarction (Supplementary Fig. **S1**)  Supplementary Information 2
Genes (27): ACTC1 EEF1A1 GAPDH HSPB1 MT-ATP6 MT-ATP8 MT-CO1 MT-CO2 MT-CO3 MT-CYB MT-ND1 MT-ND2 MT-ND3 MT-ND4 MT-ND4L MT-ND5 MT-ND6 MYH6 MYH7 MYL7 NPPA RPL13A RPL8 RPS27 TNNC1 TNNT2 TPM1

Column: 41598_2020_69495_MOESM2_ESM.docx-0-CH3
Caption: oxygen species (ROS)32, instrumental mediators of ischemia–reperfusion injury as in myocardial infarction (Supplementary Fig. **S1**)  Supplementary Information 2
Genes (31): ACTC1 ANKRD1 EEF1A1 FSTL1 FTL GAPDH HSPB1 MT-ATP6 MT-ATP8 MT-CO1 MT-CO2 MT-CO3 MT-CYB MT-ND1 MT-ND2 MT-ND3 MT-ND4 MT-ND4L MT-ND5 MT-ND6 MYL2 MYL6 MYL7 RPL8 RPS2 RPS27 TMSB10 TNNC1 TNNT2 TPM1 UBB

Column: 41598_2020_69495_MOESM2_ESM.docx-0-CH4
Caption: oxygen species (ROS)32, instrumental mediators of ischemia–reperfusion injury as in myocardial infarction (Supplementary Fig. **S1**)  Supplementary Information 2
Genes (28): ACTC1 EEF1A1 FSTL1 GAPDH HSPB1 HSPB7 MT-ATP6 MT-ATP8 MT-CO1 MT-CO2 MT-CO3 MT-CYB MT-ND1 MT-ND2 MT-ND3 MT-ND4 MT-ND4L MT-ND5 MT-ND6 MYH6 MYH7 MYL6 MYL7 RPL8 RPLP0 RPS2 TMSB10 TNNC1

Column: 41598_2020_69495_MOESM2_ESM.docx-0-CON3
Caption: oxygen species (ROS)32, instrumental mediators of ischemia–reperfusion injury as in myocardial infarction (Supplementary Fig. **S1**)  Supplementary Information 2
Genes (29): ACTC1 EEF1A1 FSTL1 GAPDH HSPB1 MIF MT-ATP6 MT-ATP8 MT-CO1 MT-CO2 MT-CO3 MT-CYB MT-ND1 MT-ND2 MT-ND3 MT-ND4 MT-ND4L MT-ND5 MT-ND6 MYH6 MYH7 MYL6 MYL7 RPL8 RPLP0 RPS2 TMSB10 TNNC1 UBB

Column: 41598_2020_69495_MOESM2_ESM.docx-0-CON4
Caption: oxygen species (ROS)32, instrumental mediators of ischemia–reperfusion injury as in myocardial infarction (Supplementary Fig. **S1**)  Supplementary Information 2
Genes (29): ACTA1 ACTC1 DES EEF1A1 FSTL1 GAPDH HSPB1 HSPB7 MT-ATP6 MT-ATP8 MT-CO1 MT-CO2 MT-CO3 MT-CYB MT-ND1 MT-ND2 MT-ND3 MT-ND4 MT-ND4L MT-ND5 MT-ND6 MYH6 MYH7 MYL2 MYL6 MYL7 PLN TMSB10 TNNC1

Column: 41598_2020_69495_MOESM2_ESM.docx-0-IMR-CMs_1
Caption: oxygen species (ROS)32, instrumental mediators of ischemia–reperfusion injury as in myocardial infarction (Supplementary Fig. **S1**)  Supplementary Information 2
Genes (37): ALDOA ATP5F1B BEX3 EEF2 FAU FSTL1 HSPB3 HSPB7 MDK MIF MYBPC3 MYL4 MYL6 MYL9 PLN RPL10A RPL29 RPL3 RPL41 RPL7 RPL7A RPLP0 RPLP1 RPS11 RPS12 RPS16 RPS17 RPS18 RPS2 RPS3A RPS6 RPS8 SRP14 TMSB10 TNNI1 TPT1 UBB

Column: 41598_2020_69495_MOESM2_ESM.docx-0-CH3_1
Caption: oxygen species (ROS)32, instrumental mediators of ischemia–reperfusion injury as in myocardial infarction (Supplementary Fig. **S1**)  Supplementary Information 2
Genes (35): ALDOA ATP5F1B CALR CCN2 DES EEF2 FAU HSPA8 HSPB7 MIF MYH6 MYH7 MYL9 PFN1 RPL10A RPL13A RPL3 RPL41 RPL7A RPLP0 RPLP1 RPS11 RPS12 RPS18 RPS21 RPS6 RPS8 TAGLN TMSB4X TPI1 TPT1 TUBA1A TUBA1B TUBB VIM

Column: 41598_2020_69495_MOESM2_ESM.docx-0-CH4_1
Caption: oxygen species (ROS)32, instrumental mediators of ischemia–reperfusion injury as in myocardial infarction (Supplementary Fig. **S1**)  Supplementary Information 2
Genes (36): ALDOA ATP5F1B CALR COL1A1 DES EEF2 FAU FTL HSPA8 MIF MYL2 MYL9 PFN1 RPL10A RPL13A RPL19 RPL3 RPL41 RPL7A RPLP1 RPS11 RPS12 RPS16 RPS18 RPS27 RPS6 RPS8 TAGLN TNNT2 TPI1 TPM1 TPT1 TUBA1A TUBA1B TUBB UBB

Column: 41598_2020_69495_MOESM2_ESM.docx-0-CON3_1
Caption: oxygen species (ROS)32, instrumental mediators of ischemia–reperfusion injury as in myocardial infarction (Supplementary Fig. **S1**)  Supplementary Information 2
Genes (34): ALDOA ANKRD1 ATP5F1B COX5B EEF2 FAU FTL HSPA8 HSPB7 IGF2 MYL2 MYL9 PLN RPL10A RPL13A RPL41 RPL7A RPLP1 RPS11 RPS12 RPS16 RPS18 RPS27 RPS6 RPS8 RTL8C SLC25A5 TAGLN TNNT2 TPI1 TPM1 TPT1 TUBA1B TUBB

Column: 41598_2020_69495_MOESM2_ESM.docx-0-CON4_1
Caption: oxygen species (ROS)32, instrumental mediators of ischemia–reperfusion injury as in myocardial infarction (Supplementary Fig. **S1**)  Supplementary Information 2
Genes (34): ALDOA ANKRD1 ATP5F1B CCN2 COX5B EEF2 FTL HSPA8 MGP MIF MYBPC3 MYL9 RPL13A RPL41 RPL7A RPL8 RPLP0 RPLP1 RPS12 RPS18 RPS2 RPS27 RPS6 RPS8 RTL8C SLC25A5 TAGLN TMSB4X TNNT2 TPI1 TPM1 TPT1 UBB UBC
